Paper: PMC10034511
Gene lists read by software from the paper's tables and supplementary files (Rummagene). Names were converted to human gene symbols, whatever the organism studied; row order is not kept.

Column: mmc1.docx-0-Gene_Symbol
Caption: Multimedia component 1
Genes (15): B2M, BGLAP, COL10A1, COL1A1, COL2A1, COL3A1, GAPDH, MKX, RPLP0, RUNX2, SCX, SOX9, SPP1, TNC, TNMD
